Paper: PMC9973477
Gene lists read by software from the paper's tables and supplementary files (Rummagene). Names were converted to human gene symbols, whatever the organism studied; row order is not kept.

Column: 2021_280405_vanderZWET_TABLES1_SUPPL.xlsx-NR3C1_meme_1-Gene_Name
Genes (40): ACSBG1, ARHGAP1, CAMK2D, CCND3, CD3E, CDK15, CFAP299, CROCC, CWH43, CXCR4, DLEU7, DUSP2, FKBP5, GMDS, GPATCH8, IKZF1, KIF3C, KLF13, MSI2, NLGN4X, NPAS2, OPA3, PRH1, PRH1-TAS2R14, PRPS1, PRR5, PRR5-ARHGAP8, RIN1, RPS17, RPS26, RUNX2, SMAP2, SOCS1, SPEF2, STAT3, SYTL3, TAMALIN, ZBTB16, ZFPM1, ZKSCAN2

Column: 2021_280405_vanderZWET_TABLES1_SUPPL.xlsx-STAT5_meme_3-Gene_Name
Genes (45): ABCC1, ARID4B, ATF7IP, BCL2L1, BCL6, CALM2, CAMK2D, CAMKMT, CASR, CCNI, CD180, CFAP299, DPP4, HDAC4, KIAA0586, LPAR3, MND1, NABP1, NPBWR1, OPA3, OTUD5, PATJ, PCDH8, PRR5, PRR5-ARHGAP8, RIN1, RPL27, RPRM, SALL3, SEC31B, SELPLG, SLC44A1, SLCO3A1, SMPD3, SPEF2, SSH2, STN1, TADA1, TFPT, TIMM9, UBC, UGP2, UST, ZNF106, ZNF287

Column: 2021_280405_vanderZWET_TABLES1_SUPPL.xlsx-STAT5_dreme_4-Gene_Name
Genes (11): BMF, CFAP299, DNAH2, FRA10AC1, HUS1, KIAA0586, MTSS1, NABP1, RPS17, S1PR3, TIMM9

Column: 2021_280405_vanderZWET_TABLES1_SUPPL.xlsx-STAT5_dreme_6-Gene_Name
Genes (20): BANF1, DMAP1, DPY19L4, DYRK2, EIF1AD, EIF4E2, GNA15, MKRN3, NMNAT1, RGS5, RIN1, SELPLG, SNRPB, TEFM, TOR1AIP1, UBE2F, VPS37C, WDR24, WDR74, ZMPSTE24
